Paper: PMC11753076
Source: Rummagene, which extracts columns of genes from supplementary tables. Genes are given as human symbols even where the study used another organism, and not in the table's order.

Column: 12915_2025_2125_MOESM2_ESM.docx-1-Gene
Genes (9): ACTA2, ACTB, CNN1, MMP2, MMP9, MYH11, TAGLN, TNF, VIM
